Paper: PMC8361855
Gene lists read by software from the paper's tables and supplementary files (Rummagene). Names were converted to human gene symbols, whatever the organism studied; row order is not kept.

Column: 13148_2021_Article_1143.nxml--Unnamed_0
Caption: all the patients with PWS with controls. The analysis tested 1,971,050 cytosines and identified **2**  Description of the top 100 of the gene with the higher methylation difference (50 hypermethylated genes and 50 hypomethylated genes)Top 50 of the hypomethylated genesGRK5KCNJ15LOC101927824MAP1BPHRF1RAB3GAP1ZNF592ITGA9− AS1LYSTAPC2PSMD12LOC728743TTC39BCXADRTDRD10CCER2TBC1D22AZNF510ABCG4GJC1CYP27A1WDR78LOC102723665SH3D19ACOT9LINC00476CACFD1MTCP1GOLGA7BGSDMDHUS1UBXN6CERCAMDOCK11C3P1TBCDC1QTNF9IARS1BSPRYTFE3SMARCA2CCDC62FAM117BDENND2BZNF462ARID2LRRTM1SPON1VPS4BTop 50 of the genes hypomethylatedDGKDLOC283683DLX2CAMSAP3SLC25A10CACTIN-AS1RPS7CCDC110TMEM184BCYBC1MUC16MLIPDOCK10MMP17HIF3ASMOXGMCL1ITPR2LINC00205SPON2TARBP2EMDBCORCDC42BPAFAF1FGD5GALNT8GSECHMGXB3INTS11KMT2AMAN2A1NFKBIL1POMT2PPM1BPTPRERASA2SDC3SERPINB9P1SH2B2SLC27A2TMEM222TMEM242TMUB2TNRC6ATTC23TTLL6UNC5AXPR1
Genes (88): FGD5, TARBP2, SLC27A2, PSMD12, BSPRY, PHRF1, MAP1B, FAF1, CCDC110, KMT2A, MLIP, KCNJ15, VPS4B, CERCAM, SLC25A10, MTCP1, LOC728743, TTLL6, CAMSAP3, POMT2, TDRD10, GSDMD, SPON2, LYST, GRK5, GJC1, TNRC6A, DENND2B, TMEM184B, MUC16, GOLGA7B, HUS1, CCDC62, RASA2, GALNT8, RPS7, EMD, CACFD1, SMARCA2, PTPRE, CDC42BPA, PPM1B, MAN2A1, ZNF592, SH2B2, GMCL1, ZNF462, IARS1, SDC3, DOCK10, BCOR, CCER2, CYP27A1, TFE3, ABCG4, UBXN6, DOCK11, INTS11, APC2, ACOT9, TBCD, MMP17, DNAI4, SMOX, C1QTNF9, HIF3A, ARID2, TMEM222, DLX2, TMEM242, NFKBIL1, ZNF510, TMUB2, FAM117B, CYBC1, SH3D19, CXADR, DGKD, LRRTM1, UNC5A, HMGXB3, SPON1, TBC1D22A, TTC39B, RAB3GAP1, TTC23, ITPR2, XPR1
